Source: Rummagene, which extracts columns of genes from supplementary tables. Genes are given as human symbols even where the study used another organism, and not in the table's order.

Genes (6): GLI1, BRD2, BRD4, SOX2, PARP1, BRD3
Column: 41388_2021_1783_MOESM1_ESM.docx-2-Antibody
Caption: Transcriptional activation of GLI**1**  Supplementary Information

Paper: PMC8175236
